Gene lists read by software from the paper's tables and supplementary files (Rummagene). Names were converted to human gene symbols, whatever the organism studied; row order is not kept.

Genes (7): ACAN, LPL, NANOG, PGK1, POU5F1, RUNX2, SOX2
Column: cells-10-03310.nxml--Gene_Symbol
Caption: allowing for complex multi-factor designs and adjustment for the individual effect of different probands. **Table 3**  Top three differentially expressed genes for the effect of growth medium, AA/retinol treatment, as well as the combined effect of inflammatory medium and AA/retinol treatment. Effects have been adjusted for the influence of different probands. LogFC = log Fold Change, LogCPM = log counts per million. Correction for multiple testing was performed with the Benjamini–Hochberg method, significance level was set to FDR < 0.05MediumENSG00000105825FSTFKBP57980CXCL5CTSS2289MT1EENSG00000096060PSAT1ASNS972KRTAP1-5SIPA1L2

Genes (8): CTSS, CXCL5, FKBP5, FST, KRTAP1-5, MT1E, PSAT1, SIPA1L2
Column: cells-10-03310.nxml--Ensemble

Genes (10): ASNS, CTSS, CXCL5, FKBP5, FST, KRTAP1-5, MT1E, PSAT1, SIPA1L2, TFPI2
Column: cells-10-03310.nxml--Gene_Name

Paper: PMC8699152
